Paper: PMC12132246 (part 8 of 10)
Source: Rummagene, which extracts columns of genes from supplementary tables. Genes are given as human symbols even where the study used another organism, and not in the table's order.

Column: media-3.xlsx-DDA-Unnamed_30
Genes (297): PPM1B BRD3 SPIN3 DPYSL3 PITPNA KIF1B HARS2 SNRPG KPNA3 UBE2D2 GNB2 EIF3CL TAF15 SRSF8 PTK2B CCZ1 STRBP AHCYL2 CCT5 TLN2 TIA1 NAP1L4 LARP1 ARHGEF18 ME3 GDI1 ERP44 PRPH MAP1A CLASP2 THBS4 PAK3 EFTUD2 ROCK1 AGO1 AP3B2 TAGLN3 AGAP1 MZT2A RPSA2 FLNB H2AZ2 RBBP7 ANK3 HMGB2 EPPK1 HDAC1 MAGOH CAPNS2 SMARCD3 HNRNPA1L3 TAOK1 TUBA4A ATP6V1B1 TUBB2B STK10 SNRPN AP2A2 TARS3 UBE2NL PTP4A1 ACTA1 DDX39A ACTR1B KPNA7 KPNA1 UBQLN2 PABPC4 TSLIG3A HNRNPDL NAA11 HNRNPLL EIF5AL1 TNPO2 EIF2S3B GFPT2 SRC DDX3Y THBS2 HSP90B1 KHSRP USP9Y AP1M2 PAPOLG PCBP3 MAPK8IP3 MYH14 RAB8B GNB4 RALY ARPP19 RAC2 MYH10 MACROH2A2 PRPS1L1 CROCC TARS2 EPHA10 KLC2 HSPA2 SEPTIN6 DDX50 AP3M2 ACTB HSPA4L CFL2 HNRNPF PIAS2 PRDX2 CTPS2 CAND2 DYNLL2 LIMA1 RHOC UBE2E2 CCT6B TUBB6 ACTN2 KRT15 SYNCRIP FUBP3 TUBB8B COPG2 TMA7 NONO EGLN3 CKMT2 SNRPB2 CHD5 TOP1MT CAP2 ATP6V1G2 DDX19A EIF4A2 GAPDHS MOB1A XPNPEP3 GNAL HCFC2 ACTR3B RAC3 PGAM4 DDX5 MAPK3 SNX12 CAPZA2 TXNRD2 CNTNAP4 PPP2R5B YTHDF3 JUP NAA16 PTBP3 NME1 ALDH2 PRPS2 RAB35 CORO1A AP1B1 C4B RPS27L LIMS2 PKLR RPL10L STAM2 COL5A1 DACH2 HNRNPA1L2 PABPC1L LUC7L PZP CAB39L HBZ HSPA1B STK3 MYL6B AKR7L KRT2 KLC4 KRT6B ARF1 UBE2D4 RPS4Y2 CNN3 ACTN1 MCTS2 CTBP2 RDX PRKAA1 RBMXL2 RAP1A ENO3 SMARCA1 PPP2R5C HPCA DKK2 HSPH1 RBMXL1 FGF9 PGAM2 PABPC3 KATNAL2 GSK3B KIF5C UBE2L5 MYL12A SHMT2 DNAJB1 RAB11B PPP2CB PLS3 SEC23B CYRIA YWHAB PPA2 EIF5A2 EIF4G3 MTA3 DNM3 RPL3L SBNO2 RAB1A CRMP1 PYGM LMNB1 VAPB CTNNA2 MAP2K1 NUDT4 ATP6V1C2 APLP2 LIN7A KPNA5 UBQLN4 U2AF1L4 ACTR3C MMP3 UBE2V2 PAPSS2 TCEA2 GATAD2A GSPT2 SMARCC2 CHST6 CSTF2T PTPRD TUBB4A CBLB CBX3 HK2 BEND5 RANBP6 MAN1A1 TWF1 HEXA CUL4B CLTCL1 ARPC5L EHD3 HNRNPH2 PPP2R2C CNN1 PPP2R1B PGK2 RIC8B PRPSAP2 RALYL EIF1AY RAB31 MYH11 PFKL CTNNA3 G3BP2 FLNC DYNLRB1 IQGAP2 TUBG2 SPTBN4 PPFIBP2 PSMA8 COL11A2 RPL36AL TBC1D8B IMPDH1 STMN2 NECAP1 IQGAP3 SH3GL2 PAK1 HBD HSP90AB1 STK25 POLD1 CYFIP2 ARHGAP44 PRDX4 EFHD1

Column: media-3.xlsx-directDIA_Spectronaut-Supplemental_Data_S2_Quantification_evaluation_directDIA_Spectronaut_MBR
Genes (2246): IGSF8 CRK PGAM1 UBFD1 KPNA3 CUX2 SORBS3 OTUB1 PUM1 CCT5 FIS1 UBA3 SF3A3 EIF2S3 SMARCD1 CIT EEF1B2 KRT10 ZC3H14 KDM1A DNPEP TRMT112 GMPS RABGGTA LRRC47 PLS1 THYN1 STAMBP NAPA SSU72 THOC7 RPS10 ARPC5 PFDN4 EIF4B FAT1 PML RPL15 NSUN2 BROX TBCE EIF2S2 CS DLD RANBP3 PGM1 ECHDC1 CXADR CSDE1 USP8 VAPA CNN3 MANF ALDOC TXNRD1 IMPDH2 RNPS1 RPL35A BTF3 SLC7A5 PCBP1 CRYZL1 PBK POLR1A PSMD7 PLOD1 SERPINE1 TMOD3 BRD2 CELF1 SLITRK6 GSN UBE2K SNRNP70 RPL5 TNPO1 DDX3X CLIC4 PPT1 FERMT2 UPF1 CSRP2 DYNC1LI1 BUD23 TARDBP PFDN5 KRT2 MVD USP10 VWA5A TIAL1 CAPNS1 PLIN3 MCTS1 CIC IGF2 HDAC2 DCAF7 HNRNPM PRKAR1A ERI3 MEN1 INPPL1 PSMC2 HSPH1 HSPA9 HGH1 TUBB2A SF3B6 MAPK3 ACTL6A BAX CTTNBP2NL DDI2 SZRD1 COL6A2 SDSL ARID1A SKIC2 ELAVL1 SETD3 SCYL2 UBE2T PDGFC CD109 PRIM2 VPS26A SEPTIN9 COL12A1 FGG EFEMP1 PEBP1 EXT2 TRIM25 ACAP2 PAIP1 ANGPTL4 FMOD ABR SUPT5H SNRPA ARL3 SPINDOC MAP1B LMNA RPL21 SNRNP200 ATRIP NCKAP1 BYSL DNAJC8 MFGE8 RANBP10 F9 FHIP1B DPYSL2 EIF3J GAMT RPL7 UBQLN1 CHST11 CAB39L SAP30BP MINPP1 SAFB DDX39A ENO2 UTP15 TUBA4A SUB1 VIM PRPSAP2 MAVS EPS15L1 GET4 TAB1 FSD1 IST1 PRMT5 RPA2 GPI YKT6 HNRNPD CDC37 BPNT1 NRG1 SAE1 HEATR1 GGPS1 GSK3B MYL6 LGALS3 SUMO2 ABRACL ADGRG6 ARPP19 DYNLL1 STMN2 COPS6 TRIR PSMC3 THUMPD1 CKAP5 MAP7D1 PDCL3 POLR3C U2AF2 NECAP2 CSE1L EXOSC5 IGF2R COIL ANXA11 SMG9 ACIN1 MACROH2A1 TBC1D9B RNF114 RNF25 SMG8 SCYL1 PAK4 PLAUR DNAJC2 RPL18A COPS4 RAB3GAP1 NRDC DTD1 DENR NAE1 APLP2 OARD1 IPO9 GSTP1 WDFY1 FKBP1A EIF4E2 PKN1 HMGB1 COL1A2 MTMR9 TOM1L1 UBA6 FSCN1 ANK2 NXF1 SMC4 PPIL2 WDR4 CIAO1 EHMT2 SSRP1 POLR1D ATP6V1A COASY F2 ERP29 PPP2R5E WDR77 PARVA TRIP12 APOH PSMA7 NOP58 NAA20 FH ZC3H6 RPS25 BAG2 MGAT1 API5 PRPF8 CNOT2 BRD4 USP7 CD81 GFER ELP1 RAC3 ATP6V1H PDS5A EIF3K PLS3 SNRPD2 PSMG2 TBCA RPL10 PLCG2 PRRC2C GNAI3 RRP12 AQR UNC45A TXNL1 MAPK1 HNRNPR ILF3 EIF2S1 UBE2E1 EIF3A DNMT1 LRRC59 ADAMTSL1 CHST7 STK24 MON2 PTBP1 CDC42 EIF3H CLIC1 ACTR1B RSF1 CNN2 C5 DPYSL5 TWF2 CLTA PHGDH ZC3H15 DAG1 TFIP11 RPL34 AP1S1 SRP54 SPTAN1 ACTC1 TXN MMP11 OGFR CORO1A TP53BP1 KDM3B RPA3 ASRGL1 ACACA NELFA TSN RPL36 HECTD1 RPS2 SMARCA1 NOTCH2 H1-5 LAMP1 GALNT10 PPP2CA RABL6 THOC5 HMGA2 BLOC1S3 SMARCB1 COG5 KIF1B MAPT TNPO3 TBC1D23 TIA1 COPG1 PSMB3 MSN SHC1 LOXL2 EIF3M PSMD2 PPP2R2A DEK ZNF428 NUFIP2 GPALPP1 DHX57 PSMA5 VPS28 PTK2 VAT1 CTPS2 TAF8 PIN4 ALDH7A1 YWHAH LSM2 LGALS1 IGF1 WBP2 AIFM1 PNN ANTXR1 GYG1 STK26 CMC1 MYO18A C7 RAP1B FARP1 DNM1L ARL6IP1 BLVRB ASNS EHD1 TBC1D5 SEPTIN6 SPAST RALBP1 MYEF2 ARCN1 TNKS RNMT EFHD2 SRP14 THRAP3 SHMT2 PPP1R7 RAC1 GRB2 LUZP1 IRGQ TUBA1C COMMD5 MACF1 RNPC3 SNRPD3 TFPI CECR2 YTHDC1 IARS1 GLO1 SLC4A7 SAMD1 FLNC CBFB MBTPS1 XPNPEP1 EIF4A3 HUWE1 PITPNA BNC2 AIMP1 TTC9C PSMA4 TRA2B DACH1 SUPT4H1 PEF1 CNBP ASMTL LTA4H ADH5 DNAAF5 YWHAB REEP6 PPP2R1A PCBP2 HMCN1 SBDS SLTM PSMC4 PAPOLA SRSF1 IAH1 RAB14 HSD17B4 DRAP1 CFAP20 BUB3 RAB6A EIPR1 HEXB SHTN1 TM9SF3 EIF2B5 SEMA3F CHMP5 PTK7 CIRBP ATP6AP2 NEDD4 COPB2 ELAC2 BOD1 EXOSC6 PCMT1 SNU13 CMPK1 REPS1 TIMP1 CASP8 LTBP3 VPS36 DBNL EIF3B ISG15 CHID1 EIF4G2 PHF6 GALNT2 GSPT1 PDRG1 ROBO1 MID1 TUBGCP2 STX7 CUL2 CSK GGA1 CHAF1B LSM12 RBM4 YWHAE DIS3 IGFBP2 AMPD2 SF3B3 AVEN DLGAP4 PPIE ZFYVE19 BCCIP WTAP TPM3 GLRX3 EIF6 MYO1C WASHC3 DHRS11 RALY SF3B1 FUS ADISSP SMC2 SIRAL1 PAXX HNRNPU UBLCP1 RABGAP1 UFC1 TBL1XR1 CEMIP2 HDGF EIF3I ARHGEF1 COL11A2 SMG1 XPO1 VPS16 RTBDN GAA AHSA1 AP3D1 CASP3 BAG3 VPS11 DDX42 ZYX MAPK14 MAPRE3 MTAP NEU1 RPS18 NUDCD2 HSPBP1 ARHGEF7 MCAM UGP2 HSPA8 TGFBI PLRG1 AKAP8L AGO2 APEH IPO4 GTF2A2 CAD RCC1 DNAAF10 WARS1 FBLN1 PDAP1 RBM10 TUBB1 MDK TOP2A PLOD3 MRTO4 GNB2 METTL16 DR1 DHX36 RAB5A OGA HGF GNB1 SNX12 CSTF1 GOLM2 RACGAP1 CDK2 RMDN1 TBC1D15 ADGRE5 PRPF31 RANBP1 UBE2M PACSIN2 TAF15 GNB4 RTN4R RAE1 PSME4 SNRPB2 TDP1 DNAJC9 XPOT BASP1 MEAK7 PPP5C EEF1A2 EPN2 PSMD5 PDIA6 ADO COL11A1 UBE3C INTS7 COPE PAM SYNCRIP MED20 HAPLN3 RPS21 MCM6 NHEJ1 HMOX1 SSB TP53I3 HGS SIRT6 EIF2B4 GOLPH3 THOC6 CUL5 SNRPD1 CCT7 EPN3 KATNAL2 EMG1 XTBD1 ILK DLG1 PDCD6IP LTBP4 RBM3 AHCY UROD F5 RTRAF TOMM20 PDCD6 FTO PABPC4 PSMD9 DPP3 COPG2 RAPH1 EFL1 RNH1 POLD1 PPP1R21 EIF3F RPSA PPP4C AP3M2 ZWILCH BZW2 OTUD6B ILF2 KIFBP NIT2 CCDC22 TENM2 CNOT1 DNAJC17 TUBB FNBP1L CCNK PAFAH1B2 MRI1 GPS1 PRDX1 GC GNG12 FKBP3 RDX RFX1 UBQLN2 ACO2 AK1 CSTF2T PSMA2 BCLAF1 LUC7L CPSF4 CORO1B EWSR1 TCOF1 EIF4A1 MATR3 CRLF3 KTN1 CSTB ATP6V1E1 NUCLEOLIN PLOD2 PPME1 SERPINF1 ABI1 LAMA5 TSG101 PRMT1 NFKBIB SMAP1 RPLP2 SERPIND1 PDLIM5 SH3GLB2 FGF20 XYLT2 ACSS2 RELCH POLR1C PCOLCE2 PARN SUCLA2 PRDX6 CDYL LIMD2 SLC25A3 RABEP2 RPS7 PLCG1 CNP SMARCA5 PPA2 RPL30 TMPO MTA1 MTREX LFNG PFDN6 BDNF ANKFY1 PSMD6 ETNPPL DOCK7 PFKP MED22 GTF2I ANXA6 ANXA1 CHERP RPL24 RPS27A PSMB4 PPIA MARCKSL1 ADAMTS7 SRI EIF4G3 UNG RPL10A SYMPK MAP3K20 ATIC IWS1 SNX2 CPSF7 CUL3 POLR2L DPH5 GNA13 SF3B5 PAPSS1 SUMO1 STX12 NTMT1 DPP9 PAK2 FBL HDLBP BAG6 ZNRD2 MTMR6 PFKL AGFG1 ELOC CARS1 MPRIP RACK1 EFTUD2 USP39 ANKMY2 PCNA ALDH16A1 CAND2 TGOLN2 FHL2 ZC3HAV1L UBE2S SLC39A10 GSTM3 SDCBP NIT1 ARB2A PCOLCE SRSF11 CLUH HSPA4 MAPK11 SEC23B QTRT1 PMM2 OSBPL1A KHSRP CD2BP2 RPL35 GSTK1 CDC40 RPS28 TRAP1 UBE2Z FDPS GAPVD1 TUBB3 VASP NCK1 RNF7 COMP CTR9 PHF5A ANKRD17 RPL14 HNRNPA3 RPL32 SEPTIN7 MDH1 PTPN23 NAP1L4 MTHFD1 LZTFL1 MAD2L1 SUPT6H MED15 DCUN1D1 ARPC3 UBA2 COCH COMMD6 HK1 ETFA TOE1 MINDY3 RPS20 NUDT21 BLOC1S2 MAP1S DNAJB1 HPF1 RFC3 AGL RHOG VCL CRYL1 IGFBP4 PPAT AP3M1 PALLD BANF1 VAPB RPS5 CSTF2 LRRFIP1 BABAM2 LUC7L3 KPNB1 HSPA14 CCT3 STAT3 CACYBP ESYT1 AP2A2 SEC22B SORD CUL4B C4A AVL9 TBXT FSTL3 YWHAG MAEA SCFD1 PPP2R5D SPAG9 GSK3A TCERG1 TPT1 SEMA3C HS1BP3 VPS26C ABI2 TRIM33 G6PD PICALM CHST14 TRMT6 NUCB1 RAB5C PLTP SH3GLB1 NEBL THOC1 THBS3 SWAP70 XRN2 RSL1D1 RPS23 DIDO1 BCAS3 ACAT1 UBR4 ICAM5 EXT1 KIF11 WDR48 OLFML3 SMARCC2 SMYD5 PSMC6 CD151 CCDC93 RTF1 HSPA4L COL3A1 DDX18 HABP2 SART3 KIF5B RANBP9 GNAI2 RUVBL2 HSPA5 CIAPIN1 RFC2 CDC73 RANBP2 STAG2 RCC2 PPP1R8 CCDC50 EIF2B2 PPCS FN3K ANKRD40 UBA1 CCDC6 RPL13 RBM17 CSRP1 HSPE1 HSPG2 NFKB2 PSMD3 KPNA2 AGAP3 STRN3 UBE2V2 PSMB2 DDX21 PYM1 SRRM1 CARHSP1 PSMD13 YARS1 ERVK3-1 CTSB OSBP MICAL1 RPS11 FLAD1 RPS3A RAB10 COPS8 RRP9 NUP93 NEO1 SLC3A2 ASPSCR1 PDE12 KPNA6 HCFC1 LRRC40 CDV3 IGF2BP2 DCTN1 B3GAT3 PATL1 CAND1 PSME2 EIF3L HACE1 TFRC ARHGEF2 TCP1 KPNA4 DRG1 EPB41L2 RBM25 PDIA4 HIKESHI OSGEP NOTCH1 CTCF MAT2B GOLGA3 AP2B1 UBE2O OVCA2 M6PR SEPTIN2 GEMIN5 RPS16 SUPT16H CTNNA1 CRKL EZR COMMD8 RPS12 ACTN4 G3BP1 POLE3 PKN2 SNX3 KBTBD11 WDR13 SNRPA1 SF3A2 RBM8A PSMA6 APOB MAGEA4 RPL18 LMNB1 APOC3 CTPS1 EXOSC4 NOP56 RBM19 EML3 MCM2 ADSS2 HAGH SMC3 HBEGF GLMN ECHS1 AAK1 MEX3D LCMT1 CHEK1 BAIAP2 CKB STXBP1 HLA-A LARS1 COL5A2 KLC2 PURB EEA1 WDR82 CNOT4 MAPRE1 SNAPIN FXR2 PGD TRIM3 ACTBL2 MAP4 CAMSAP2 NELFB HSP90AA1 RHOA SHOC2 KARS1 NEDD8 PRKACA WASF2 LRSAM1 TG PCNP HARS1 GANAB CAPZA1 BRCC3 TUBA8 PFN2 DHX8 TOP2B EIF4E PLPBP PYGB YTHDF2 DCTPP1 UBAP2 QARS1 CTNNB1 PGLS ZFAND6 TRMT5 PRRC2A EIF4A2 HNRNPF RECQL SMCHD1 RPL8 PRCC ROCK2 ANP32B LUC7L2 LUM RPS26 GSR ADH6 MED25 RHOC PPM1F RP2 DHX16 POLR3A NASP OCRL RFC4 BRK1 PDIA3 DNM3 PPP1CC SUGP1 TAOK1 NPM1 C11orf68 CAP1 SNX9 SMS HNRNPA2B1 TTI1 UBL4A PSMC1 COPS5 FTSJ1 ITIH2 CTTN DIAPH1 AK2 NMD3 ELP2 GBE1 MCMBP VIRMA GTF2F1 ITIH3 HMGCL TUBB8 SBNO1 WIPF2 STRAP CCDC25 EPHA2 CD9 APLP1 CBX3 POLA2 TAF6 GNAI1 HBB EEF1A1 RPL37A SERPINH1 MOB4 LDHB HSP90B1 PSME1 TMOD2 PABPC1 CNDP2 EFHD1 IGFBPL1 TOLLIP XRCC6 DCXR XPO4 COPB1 LARP1 USO1 DDAH2 PLAA HNRNPA1 DPYSL4 DKC1 ALDOA PSAT1 ILKAP CAPRIN1 GMPPA MCM4 POLR2B UTP25 SEPTIN8 PKM MASP1 NUP88 RPS6 QDPR FLII RPS14 ITM2B APP NAA25 NACA VPS25 HEBP1 NCK2 TP53RK GRHPR GIPC1 NUMA1 EIF4H DSTN NDRG3 XPO7 H4C1 MVP UBE2I DDHD2 TRAF2 RAB5B PALM GTF2F2 GIGYF2 PRKAA1 LAMB2 LSM7 AARS1 BRD9 CC2D1B PSMA1 PSMD14 DCTN4 UBE2N GLG1 TTLL12 ZRANB2 NUP155 CPSF2 BLVRA PSME3 POLD3 COPS2 RIF1 PPIB PTGES3 UBE3A AHNAK ZFR TKT ATXN2L ISYNA1 POLR2H PRMT3 AAR2 SAAL1 QRICH1 NUP62 TRIP13 U2SURP HMGB2 SQSTM1 RPL22 GCLM MAT2A TPM4 CTSV UTRN HMGA1 KIF1A ST13 CCDC97 GPRIN1 ARPC2 DBR1 HOOK3 OGT IMPA1 CC2D1A RBM39 ACTR2 IDH1 NCOA5 VPS29 ZC3H18 SORBS2 MTMR12 IGF2BP1 ESD HPRT1 CPSF6 ADAT3 DUT GPN1 PGM3 PRPF6 DUSP12 TRIOBP LAMTOR2 ABRAXAS2 LAP3 C1QL1 COL6A1 PPA1 SYNE2 BOP1 RCOR1 CCN1 TK1 ENY2 NEDD1 KDM1B XRCC5 INTS3 DCAF8 CFDP1 GATAD2B CBX5 STAM SDF4 MDH2 SRC CREB1 INTS13 DDX23 LYPLA2 PAF1 TCEA1 SNRPF SPAG7 GFPT1 BPTF NAA10 SNX5 PUS7 CLSTN1 CHD4 ACAT2 TRAPPC3 DIABLO RAB21 CCDC80 PQBP1 CNOT9 APRT VBP1 CDK5 HMGB3 SRSF7 TPI1 SRRM2 CBLL1 EDC4 TXLNA PAICS MOV10 SEPTIN11 DUSP3 HIBCH TAGLN2 FUBP3 CTBP2 HSPD1 COPZ1 CCAR2 ANGPT2 SMARCD2 PRKCA B3GALT6 LSM8 TXNDC5 RTN4 TAF10 NME1-NME2 LRP1 MED23 RPS8 BMP4 CRYZ LRBA PDLIM1 BRAP VDAC2 PPWD1 IDE NAMPT TTC5 MOB3A PSMC5 ARPC5L AHSG NCBP1 DDHD1 CHORDC1 TFCP2 MTA2 CHMP2A FBXL18 TBCC NME1 GAPDH JPT2 PWP1 RPL23 SKP1 KXD1 UNK AGRN DBN1 NAP1L1 HTT PSMB7 CNOT11 TIMM13 G3BP2 ARL8B NANS DDX6 SRP9 DAZAP1 GNAS GOLGB1 VPS37C MYH14 TMEM132A SNX27 CHMP1A PRPF19 STARD7 SPR DCPS AP1G1 DPH2 VPS35 THBS1 NPM3 CAMK2D PITPNB POLR1B SRPK2 STAT1 CUTC OGN RARS1 NAA15 TSC22D2 LPP CWF19L1 CST3 CYFIP1 CFL2 VPS52 ZNF326 C3 DCTD GNPNAT1 CSNK2B EIF1AX TLE3 EXOSC9 PPFIBP1 PPP1R10 NMT1 YWHAQ TBCD GTF3C4 PCYT1A PTP4A2 RSU1 MRE11 CARS2 SAFB2 TES LEO1 DYNC1LI2 IGF2BP3 DYNC1I2 RPL3 RPL27 GBA1 AIP GFUS HSPA2 TUBB6 STAT6 MOSPD2 EEF2 SIN3A CCAR1 GASK1B SLC4A1AP EXOSC8 SRSF2 ALB POSTN AIMP2 SEC24A MMP14 ENO1 TKFC CLINT1 IRF2BPL PSMB5 NME3 PFN1 NCAPD2 RBMX COPA ACTR3 SPIN1 PTBP2 ACBD3 PREP NSF MCM3 RPRD1B FXR1 XPNPEP3 NHSL1 PCID2 GYS1 PRPF40A CTDP1 RPS15A PES1 WDR43 CIAO3 ATP6V1B2 PITHD1 GMPR2 RPL9 GCN1 PSAP EXOSC7 UBTF ATP6V1D MAD1L1 ITIH4 YAP1 YPEL5 SACS STAT5B LAMC1 SEPTIN3 RAB1A PLEC AP2A1 AP1S2 UCHL5 TGM2 LYPLAL1 RPL23A TARS1 CFL1 GPC1 KRT1 SRR NONO NOLC1 WBP11 ATP5F1A FGB ADSL CARM1 STRN APIP DCTN2 CTBP1 KPNA1 MTDH METTL1 TIMM8A NCAPG TRMT1 ATXN10 NAGK PSMF1 RPS13 LRRFIP2 LAGE3 LDHA NPEPPS DDX46 KNTC1 ATG3 PA2G4 ATF6B THBS4 SRRT SEMA3A DDX5 EIF2B1 NHP2 HNRNPDL ACP1 CCN2 CUL1 RUVBL1 STMN1 CRIP2 H1-10 DUS3L EPRS1 A2M RALYL PDCD10 CYCS LSM4 EIF3E RBBP7 APPL1 ARHGAP1 RPL29 EEF1G PLG IQGAP1 EIF5A SEC24C DNAJA1 AP3B1 PRIM1 ZW10 RPLP0 RNPEP NRBP1 CWC27 SF3A1 F10 TPR NPLOC4 ARIH1 CYRIB ARHGAP17 ACLY NEK9 BAZ1B PRPS2 CLU PPID PFKM PLAT CAPN7 APOE PSMB1 PACSIN3 FAM20C RYBP RPL11 DDX39B SF3B2 RAVER1 ENAH WDR5 GPHN QKI TFG EIF3G NFYC MBNL1 ARHGEF18 SF1 STIP1 FLNB SGTA CDK1 AKAP17A OSBPL8 KRT9 NSFL1C SUGT1 GTPBP1 PDXP GSTO1 CSTF3 HSPA13 HNRNPAB MYADM WDR1 PPP1CB CPSF3 RANGAP1 SEC13 CLASP2 SMARCE1 RUFY1 HDGFL2 RAB7A PPP1R14B DYNC1H1 SERPINB6 RPL12 CAPZB TBL3 SEC31A SEPHS1 YTHDF3 POLR1G GDI2 HNRNPK PSMD1 POLA1 PTPRS RRM2 WIZ ITGB1 YWHAZ PGK1 SLK MARS1 FEN1 SEC23IP PARK7 FKBP10 PMVK KCTD5 POLR2A RPIA RIC8A MMP15 OPA1 TWF1 GRN RTCA PSPC1 SERBP1 UMPS HNRNPH3 VPS26B COTL1 SCAMP3 AFP PSMD4 RING1 STEEP1 ARL2 TGFB2 PARP1 PM20D2 MATN3 HOXB4 RPS9 EIF2B3 CAPZA2 NUP54 TSNAX HNRNPLL ZNF598 ESYT2 NELFCD ARID1B NUDCD3 COL18A1 COL5A1 RBBP4 HINT1 TOMM34 SRSF9 NIBAN1 PANK4 PLCB3 MAP3K7 GARS1 DTYMK GDF11 DPY30 AP1B1 PAFAH1B1 ITIH1 RAD50 ENSA PSMA3 COMMD3-BMI1 GLOD4 FAHD1 SCLY HIP1 AKAP8 DCTN3 DARS1 TUBB4B FAF1 RPL4 PAFAH1B3 C9 SMAD4 ZPR1 RNASEH2A FKBP5 SCRIB PLAU SNW1 ARL8A LONP1 PSMG1 SH3GL1 AKR7A2 LANCL1 MPG ATP5F1B ARHGDIA PFDN2 SOX4 VTA1 LYPLA1 FLNA CMAS PRDX4 PSMB6 CHRAC1 MMP10 TRIM28 EDF1 POLR1F CNOT3 TJP1 HSP90AB1 CRLF1 PTPRF YLPM1 SON OSTF1 TIMP2 HK2 RRBP1 SMARCD3 CORO1C TPP2 ADRM1 FLYWCH2 NAA50 MYG1 CDC42BPB REXO2 VCP EHMT1 RELA ALDH9A1 HDAC1 ERH PHF14 OXR1 RPA1 CTNNBL1 IPO7 WDHD1 EML4 USP11 SND1 GAK EPHA7 DOCK5 YEATS4 UBE2L3 ATP6V1C1 INTS4 TBCB TBC1D13 DDX1 BCAR1 ADAR RPL19 ARF5 ACOT7 DHX15 MCM7 EIF4G1 GRWD1 ADAM10 DNAJB4 PPP1CA PGAM5 ADK EP300 PRPS1 IPO8 NELFE SMC1A USP5 CUL4A MED27 EIF5 PRDX3 SERPINA7 SMARCC1 ZNF622 YBX3 ACOT13 P3H1 THOP1 RPS3 SNX1 SERPINF2 MGAT5 MRGBP CSNK1A1 CPD SNX17 RPL7A VAC14 FASN SPTBN1 FUBP1 RAN METAP2 RRM2B CAST CHMP4B ITPA TSPAN14 NFYB SPG21 WFS1 FKBP4 RPL27A METRNL DHX9 PPP4R2 AP2M1 EXOC7 ZBED1 PDCD5 USP24 DNM2 ANXA2 RPAP3 PYGL USP14 EIF3D MVB12B NCDN BEND5 NARS1 SRM CLASP1 FN1 CRMP1 GART PFDN1 GGA3 UBAP2L YRDC PDCD4 POLR2E DCK UBQLN4 AHNAK2 ATG16L1 KLHDC4 XRCC1 PPP1R12A TRIM56 CAT DKK1 NXN CHMP1B ABCB6 NLE1 RPL31 QSOX1 VDAC1 CHIA CIP2A ISOC1 TALDO1 DST PSMD8 B4GAT1 KIAA0319L LSM6 VPS13C TUBA1A COG1 NHLRC2 KYAT3 ME2 RTCB NUP205 KHDRBS1 NHERF1 UGDH COL6A3 PSIP1 AGO1 METAP1 RAB35 DNAJA2 SAP130 NDUFAF3 PAXBP1 CCDC86 ZC3H4 EXOC5 EXOSC1 MYH9 ACTN1 HSPB1 AP3S1 HNRNPL PUF60 HAT1 RAD21 BZW1 CPSF1 HNRNPH1 VTN RPRD1A ARID3A FJX1 ADGRL2 PSMD12 GPD1L DNAJC7 IPO5 SEC24B GIT1 ZNF706 FLCN OTULIN NIBAN2 POP1 TOMM70 NLN CBL MET CLTC GLIPR2 VARS1 TPD52L2 SAMHD1 WDR33 CCT6A TACO1 MDC1 ZNF207 GTF3C2 EGLN1 SRSF3 ECPAS MEPCE RPLP1 FARSA HERC4 CPOX NUDC SF3B4 CASK GNA11 ALYREF TOP1 B4GALT1 WDR26 BSG COPS7B ARF4 IGBP1 COG4 ACTR1A COPS3 TAF5 AKAP12 NOP2 TLE1 ARPC1B TNXB SFPQ CKMT1A FARSB NOTCH3 PLXNB2 PYCR3 EDC3 B4GALNT1 SNRNP40 PPM1G MCM5 RO60 GALK1 GNE IFT27 PEG10 GMPPB SNX6 PRPF4 TLN1 MON1B EIF5B STAM2 TRIM47 AFDN STARD10 ALDH1A1 HP1BP3 VPS4B PRKDC EHD4 S100A11 AIDA KDM4A CCT4 PIK3C3 GABPA ETF1 CLEC3B WNT16 SNF8 FAM50A CXCL3 CAPN1 PFAS CPNE1 EEF1D ANG CELSR2 GATAD2A DNPH1 TOR1B YBX1 PDLIM7 CCT8 TGFB1 H3C15 LNPEP ABCE1 CAPN2 ZC3HAV1 CLEC11A TRA2A NFXL1 KIF2A IGFBP5 CDC27 GRIPAP1 UFD1 NBN BUD31 ROCK1 RAB4A PIN1 SMC6 GGH PCM1 CHST3 PRKAR2A GLA XRCC4 LMNB2 RBM12 OLA1 DDX17 LARP7 PSMD11 EXOSC2 LSM3 PRKG1 COPS7A JUP UFL1 NUCKS1 SMU1 MRC2 TTC1 SHMT1 CCT2 CBX1 APEX1 ABCF1 NUP50 CLSTN3 XPO5 HNRNPC STRBP WDR47 COL1A1 AASDHPPT RPS4X MARCKS SEPHS2 SARS1 UPF3B RRM1 RPL6 SEC23A TUBB2B TRIP10 LIMS1 GDF15 CAB39 FAM3C AP1M1 ETFB CAP2 WNK1 LIN7C HNRNPUL1 SEC16A TSLIG3B PUM2 LASP1 PTPN11 NUDCD1 L3HYPDH MYH10 WDR70 PPIL1 SRP68 ANAPC7 H1-0 LTBP1 EML1 SNRPE SCRN1 SEMA3D GTF3C5 USP9X SH3PXD2B AKR1A1 RAP1GDS1 FCHO2 UBE4A MSH2 GET3 TENM3 UPP1 EIF2A MED11
